Source: Rummagene, which extracts columns of genes from supplementary tables. Genes are given as human symbols even where the study used another organism, and not in the table's order.

Genes (1404): USP9Y, DNAH8, BEST1, N4BP2, IGSF3, ITM2C, CSMD3, ZNF646, DOCK3, XRN2, ABCB1, SIVA1, OAZ3, PDLIM2, SHISA4, DENND1A, MPP2, SDAD1, RBMXL3, TTI1, TENM3, GRK3, LRP3, UBE3B, PTPRF, TSPOAP1, NIPBL, C7orf33, C10orf67, DIP2A, HDAC7, FMNL1, TBC1D10C, ELFN1, LMAN2, NMNAT2, TIRAP, RSPH9, COL6A5, DOCK4, FBN3, CDH7, MECOM, ZNF608, RTP2, NKD1, OR51F1, NOMO1, GAREM1, AP2M1, PTPN5, CATSPERG, PIGZ, ZNF785, PTPN18, YRDC, ZCCHC7, CTSZ, TRIP12, ASMTL, TFRC, SMIM43, HERC1, CAMK2B, DPP3, DEGS2, BBS12, GNL1, PCNX1, TBCD, TONSL, CNTNAP5, RIMS1, TRPM6, SLC8A3, UNC13C, DDX19A, CD79A, LTBP1, UGT2B7, PHYH, PTCH1, LYST, IGSF8, RBBP7, ZBTB7C, JAG2, PHF10, EXOC3, CORIN, PLEKHG4, HECTD3, ANO4, FREM2, GTF2IRD1, SLC9A5, FLNB, PRRC2A, PIK3R5, FLNC, GREB1L, UBA7, GUCY1B1, PCNX2, EFCAB13, BRWD1, NUP214, TTC9C, HIF3A, ADAM7, ZNF546, ANLN, MTIF2, OGT, EIF2AK3, HCN3, ASTN2, GLDC, FAM81B, MICU3, RAB4B, TMC3, ANKRD27, ABCA13, FCAMR, DACT2, ADAM12, CENPM, PDLIM5, STK11, MYLK, CTH, CACNA2D1, ZNF551, POLL, TENM4, DOCK10, LIMS2, DGKZ, PPP6R1, IL6R, DYDC1, CLIP2, BRD10, DEPDC1, MBD3L2, ASXL2, ATP9B, WDFY4, NMT1, MYT1L, DNMT3B, SELENOO, SLC34A1, ADCY4, AK9, PRDM16, TMEM175, SEMA4G, SIDT1, FBXO41, ZFYVE1, NSUN2, TNRC6C, PRSS38, NEK11, TP53RK, ACVR2B, S1PR3, ZNF32, ATP13A4, PALM2AKAP2, VPS39, PPRC1, SORBS2, POLR1B, MAPK8, ALOX15, SERPINE1, INS-IGF2, PRDM10, IGDCC4, ABCC12, ATP2A3, SUPV3L1, NHERF2, INTS10, CDH6, CLCA4, DMPK, ABHD12, YTHDF2, B3GNT4, TRIM21, IL1R1, HMCN1, ANK3, ATL1, CATSPER1, PPP2R2B, CFAP251, NAGPA, OSBP2, CAMKK2, UGT2A1, CLEC6A, VPS13C, CCDC178, ARID2, PITRM1, TNFRSF6B, CDH24, ERBB4, PPP2R2A, PDCL, EFCAB8, FBH1, ASPHD1, MARK1, FAT4, DYSF, ALKBH4, KEL, DNAJC10, AKAP9, CFAP57, MUC16, NOD1, OR2F2, ZMYM4, PKD1, COL13A1, DOP1A, VCL, CSMD2, P3H1, PRDM11, FN1, PTPRM, EVPL, NRDE2, WT1, TRIL, STAB1, VPS8, MKI67, NKD2, KCTD3, AMER1, PRAMEF4, N4BP3, RAPGEF3, SYNJ1, GABRG1, SHROOM1, ANGPTL5, LMLN, PKHD1, EXD2, MYO1E, TMPPE, TSTD2, WDR44, ZKSCAN8, LRPAP1, ZFR2, CARD19, ARFGEF3, PLP1, PCARE, MAPK8IP3, WAC, BCR, M6PR, HPS4, NPL, KMT2A, XIRP1, NRG1, CAMTA2, PCDH1, LRCH3, DMXL2, PRSS2, DNAJC2, TNXB, LRFN4, ITPRIP, CNNM3, ZNF217, RUFY1, FHOD3, SCAF8, SIK3, GPR179, PRKRA, TIAM1, PACRG, DGCR2, MAB21L3, SLC8B1, AMOTL1, FAM184A, SEPTIN4, ADGRB1, DCLRE1B, FOXM1, MEOX2, ACADVL, SREBF1, SCIN, CBLC, THBS3, KRABD3, NOM1, IL32, DDX55, TP63, SLC34A3, AEBP1, NUMA1, PIWIL1, CD19, CCDC191, BCL11A, NT5C1B, RALGPS1, SCNN1D, SCARF2, ITGA9, CCDC88B, ESR2, ARFGEF1, PFKL, LBR, LMAN2L, LYZL1, CLTCL1, MIPEP, NCKAP5, RASGEF1C, TMIGD3, UBA5, MRGPRG, CASP1, LRP2, TAF5, PCDH15, PTCHD3, SEMA6D, PIEZO1, KCNB2, RADIL, THBS4, SND1, RAB44, SFSWAP, HIPK2, CDIN1, PTPRD, MAP3K5, NOB1, CACNB1, SSBP3, UBE2O, WWC1, COL7A1, ELF1, COL14A1, AGO2, MAPK15, RBM45, DDX19B, FARP1, MYRF, IREB2, BTBD8, AFG2B, SKIC2, DSC1, NOTUM, MAP3K9, RGL3, EMILIN3, POLN, EDEM3, DCHS2, TMC4, TNIK, CRYL1, NEB, NLRC5, EVA1C, DYNC2H1, MALT1, CADPS2, SLC45A4, SPRYD3, DGLUCY, MXRA5, CDH17, SLC12A4, MYBL1, AGBL2, SLC4A8, ZSWIM8, FBXO17, STAB2, CDH2, COLEC12, FRMPD1, STARD13, ZMYND8, PTCD2, MAP3K20, PACSIN2, TPX2, SEC16B, NPIPB5, SLC25A37, COMMD4, CLASP1, GGN, KIF18B, PHTF2, CCDC71, GNAL, F2RL3, TEX14, NBEA, KCNAB2, APEX2, ITIH5, HCN2, LETMD1, FER1L6, EGFL6, NMT2, VWA5B1, KIFAP3, RBL2, IQSEC2, LRRC57, SLC17A9, MSH2, ELAC2, HAS1, ABCC1, ANKRD28, SCAF1, DMXL1, UNC80, EGR4, GOLGA6L2, ELAVL1, NCOA3, TSLIG3C, SCN9A, WNT11, STAG2, PTPRU, CHD7, COL11A2, C9, SPON2, SH2D3C, NFKB2, EPS8L3, NCOA6, EGFLAM, ATG2B, KIRREL1, NOP9, ERICH3, GPR149, NID2, ZNF285, SCN1A, FAT1, RAP2C, MCF2L, SEPTIN1, SLC2A6, FAM89B, TYK2, FGL1, ZDHHC8, UGT1A7, PDS5A, EIF4B, LIPM, RFX7, WDFY3, ATP11B, ATP9A, ASPM, POU4F3, TLR1, CERCAM, KLC4, LRRC39, SYVN1, SLC9B2, BIRC6, ALOXE3, PCNX3, KLK12, NYAP1, SHC3, BAZ2A, ABCG5, PEBP4, XPO6, LAMA2, CNTLN, AP3D1, ARMC5, NRXN3, RNF17, DNAH2, PLIN4, ERVMER34-1, CLEC3A, ZMYM1, EIF4G1, FRRS1, CD164L2, TMEM266, KCNAB3, FKBP8, TGM5, DDX11, PTPRZ1, PCSK9, CLSTN2, JAKMIP3, CFAP99, PRKDC, SSBP4, ARID1A, ABR, DSG2, DSCAML1, ZGRF1, HOXD9, NAXD, AGPS, MYBL2, STRIP1, CLEC12B, ROR2, RYR3, IGSF10, CDC16, NR1H2, SLC7A4, CAMK2G, CNTNAP1, CADPS, PDK2, DNAH9, ZKSCAN7, GIT1, SCN4A, ZNF688, ELF3, GRIP2, KCNQ5, SOX1, S1PR5, HECTD1, ARHGEF2, SPRYD7, KIAA0586, TK2, NID1, AKAP13, WNT5A, FAM91A1, NRSN1, PARP1, PPP2R3A, LRIT2, ITGA2B, GRIN2D, PPIP5K1, GLIS3, CEBPA, CMPK2, EPS8L2, PIK3C2A, PCDHB2, TRIO, GYS1, MKNK1, LRRC49, BLTP2, ERBB3, PABPC4, NEK10, CNTN3, DNTTIP2, UBR5, DERL1, GLP1R, TNS1, MAP2, ZFHX2, PACS2, SCAF4, MARF1, NCKAP1L, DVL3, CABLES2, DOCK11, DSG1, POLM, USP7, CROCC, NAT10, FGF17, HIPK4, SMYD2, DENND1B, UNC5C, DST, DCAF8, ZP2, SYCP2L, CACNA1F, MAPKBP1, NINL, TTC17, SLC35G5, SLC25A27, ABO, RNPEP, CCNI2, GRM1, CDK13, OBSCN, GPAT2, FNDC3B, JAK3, GPR20, EBF3, LGALS4, ZNF827, IFT172, WDR54, EPCAM, NOL8, CLDN8, MAPKAPK2, ARFGEF2, NR1D2, DAGLB, KRT28, ERN1, SYNE1, MYH9, BPIFB4, GZF1, LRP1, COMP, SLC61A1, TCF19, WDR70, LLGL2, ANO8, TNR, ZYG11B, SACK1G, CELSR1, KLHL35, CDH26, EXOG, BANK1, MED26, LDLR, FNTA, ADAMTS2, FAM227B, TLK2, TANC2, OARD1, KIF1A, KMT2D, APOBR, SLC4A2, UNC5D, SPINT2, PAX5, MFF, SEPTIN9, TGFB1, MST1R, ENTPD8, ECPAS, ZNF605, SH3BP2, MAGEA11, CACNA1C, PHLDA3, CEP250, GRIP1, KAT6A, PLCD1, POLRMT, SPPL3, DPY19L2, DNAH14, IDH2, ARID3B, TAPBP, ZNF366, SLITRK3, C4B, USP34, TRPM3, SCN5A, FCRL5, PLXNC1, SLC1A2, FAAP100, MTNR1A, NFASC, PEG3, SLC4A11, RP1L1, KCNT1, SPTBN4, PHYKPL, UBR4, TCOF1, SLC43A1, KPNB1, SEC24C, MEGF6, BTBD16, PHRF1, GLS, MAP1S, HHIPL1, RNF214, DENND4A, ADAP1, ZBTB20, GALNS, SEMA6B, NLRP9, BCL9L, DENND10, FBXW8, DDX60, ATM, RNPEPL1, CORT, RTL9, ANKIB1, ITGA10, GZMB, TYW1, LOXL1, FBXL18, CASKIN1, TRIM25, TCERG1, SPRTN, DAPK1, PLEC, GPRC6A, UBE2G1, ADCY10, DNAH3, BTBD3, BUB1, SSBP2, SDR42E1, MIB2, ACACB, LCMT1, PKD1L3, DCTN4, ADAR, ZCCHC14, C1orf159, FBXO38, ARSF, TM6SF2, ZKSCAN2, ACAN, TNK1, GBP6, CLCN7, MYO6, OR4K15, VWA3B, ARMC2, GNLY, USB1, PRMT2, PREX1, APBA3, ADGRD2, TP53BP1, GAL3ST4, LPCAT2, LIPC, AGBL3, CS, LAMA3, ITPR1, LSM7, SYTL2, ITGA11, AUP1, SHROOM4, MIOX, RBM15, FRMD4A, CAPN5, HMGXB3, HOXB3, OGFR, PPP2R3B, BSG, ZNF326, CELSR2, C8orf82, SYNE2, CHRD, ASIC3, OXSR1, GK, C7orf25, CYP4X1, GLI2, SNAP47, MORN2, RRP1B, PLEKHM3, ERMP1, ADAM11, SAMD11, TKTL1, HCFC1, LRTM3, ALOX12, FNDC1, GMPR, CARM1, ZNF142, MRPL38, PLXNA3, KLHL31, ASCC3, ZNF248, PLXNB3, DDX25, SLC30A3, PRRT3, CACNA2D3, SORCS3, KLRC3, C16orf89, SUPT3H, POTEJ, HDAC8, DAPP1, RAD17, INTS1, SCYL1, AKAP12, KLF11, ALK, NES, AP2B1, PIP4K2B, PPP2R2C, CPEB4, PRMT7, IL1RAPL2, ALKBH6, DDX20, PLCG1, FHIP1B, ADCK5, CAMKK1, PKHD1L1, RASSF1, CRK, FGFR2, RPGRIP1L, WIF1, NUB1, NEDD1, SAP30BP, TOPBP1, CHRNA7, SDHB, TAX1BP1, KLHL12, HIPK1, FARP2, ALG14, VEGFA, CBX4, LMO7, ZNF233, ST3GAL5, APBA2, CSNK2A1, POTEG, MYO1B, TOR2A, NCOA5, P2RY2, BTNL9, FZD2, UBOX5, HNF1A, DNAH6, PGBD4, PTPRG, ALDH18A1, BPTF, STOX2, LMBRD1, EIF2AK4, ALDOA, GLRA1, ZNF318, ABCA1, RAD51AP2, COLQ, WRNIP1, GRK2, SLC25A11, EMC10, RHBDF2, USP13, NECTIN1, CCHCR1, ABCC10, ITSN1, RGSL1, PITPNM3, ST3GAL4, TTN, TIMELESS, ITGAM, KIF1B, MYOM2, RYR1, SH3TC1, CA7, KCNT2, MAN1B1, FYCO1, CDON, DPYSL2, TANGO6, DYNC2I2, KCTD1, SLC35G1, AWAT1, ZNF280D, SEMA6C, INPP5D, DENND4C, SCN8A, HSD17B2, SLC17A3, HEATR9, PIK3IP1, ACOX1, PTK7, NDUFV3, PHIP, SI, HDDC2, ENGASE, MAP4K1, SATB2, TSC1, THOC2, PLTP, TBXA2R, PIWIL2, UCN3, PTPMT1, SLC38A9, CYP2W1, ARAP2, ZNF425, HNRNPF, LGR4, METTL21A, MET, IHH, ZNF415, KCNC1, MCM3, MAGEC2, CDH9, OSBPL2, WDR49, KAZN, ANKRD13B, SCARB1, FGFR3, PSMD8, DRP2, RACK1, ENPP3, USP48, PLCG2, NEUROG3, LOX, EMB, SARS2, MTPAP, POTEA, KATNIP, LRPPRC, NUMB, GRIK3, NAE1, ZNF106, HECTD4, HERC3, NRXN2, ITPR3, SIGMAR1, ZNF250, METTL26, SETX, TRPM7, SFI1, FGD4, FYB1, STX10, DDX51, TTR, MYO1H, GJA8, ABHD18, CBFA2T2, RAI14, IARS2, LAMA4, TNK2, AP1B1, MTOR, SEMA6A, MSS51, EEF1D, RSL24D1, PIEZO2, EML5, VWF, DOCK6, PLCH2, CDKN2C, URB2, L3MBTL1, ZNF544, KAT6B, TMTC3, WEE2, ICAM2, SH2B3, TMEM131L, SCN3A, MYO15A, GCG, PLEKHJ1, USP9X, FDXACB1, GIT2, HS6ST1, FLNA, MEF2C, MCAM, TRPM5, AGBL1, GANAB, LZTS2, UGT2B10, DNAAF5, TMC5, B4GALNT3, CFAP157, KIDINS220, DNMT1, LCT, SLF2, ANKRD17, PDE8A, DCST2, EPS8, MIA3, STRADA, DPCD, RNF212B, SLC35A4, PLAT, IGFN1, MAMLD1, GBP1, PDE6B, USP31, YLPM1, TOR3A, NF1, LAMB2, UBA1, COL12A1, OXTR, ABITRAM, DSP, GTF2F2, ABCA4, PWWP2B, KLC3, CDH11, KYAT3, AMOTL2, BOP1, PGAP4, HNRNPU, CDH23, RPS6, SENP3, LRP12, GPR180, CEMIP2, WDR33, ACTR6, TNRC18, MEGF11, ARHGAP22, GEN1, PEX5L, DENND5B, GPN3, CCNL1, RHAG, GPR157, ZNF219, RNF169, NUP160, ERBIN, BCAN, SORCS1, TUB, PNPLA6, HERPUD2, ADRM1, ADM2, BHLHE22, CEACAM21, GTF2H4, TECTA, CKAP5, CHAC1, ZNF341, ARL13A, FAM20C, WDR81, MUCL3, FBXO3, RIPK4, MAPDA, ARHGAP36, ZNF232, PTPN12, SAFB, SPATA6, PRRC2C, INTS8, IL31RA, SOD2, SDK1, MRS2, MRPL9, CYP20A1, UGT2B4, PDE1B, SH3BP1, CEP170B, USHBP1, PCDH7, TMEM238, IGF2R, SHISA8, PLXNA2, BMAL1, ROBO2, ADRB1, MSRA, DGKH, CUX1, GRIN3B, SUPT20H, DSCAM, ATRNL1, IPO9, NABP2, CCDC34, TASOR2, FHIP2B, MELTF, CCDC180, CSF1, CCDC22, TRRAP, SACM1L, SH2D2A, SLC6A11, INSR, GNA13, A2ML1, INTS11, TENM1, PCM1, RADX, GPCPD1, CAMSAP1, ANKS1A, DHX34, TAP1, MROH8, SLC24A1, TEP1, EDC4, TRIOBP, EML3, ITGAV, PRSS3, CA14, SIN3A, RAPGEF5, RANBP2, TRMU, DNAH5, NTNG1, SORCS2, ADAM8, NTN4, KIAA1958, CHAF1A, LMF1, MUC4, KAT2B, RELCH, C2CD5, CSNK1A1, LRWD1, RIC8B, ARIH2, BRIP1, MPRIP, CDK12, ZFYVE26, RABL6, SNX31, ADGRG2, SDK2, ZEB2, RNF212, SBF1, ZNF707, ECT2, MON1B, TAOK2, THSD4, SPG11, TTC31, TTC22, NLRP3, SYMPK, RAB1A, OLIG1, YIPF5, RSAD2, DOT1L, H6PD, MNDA, CDK11A, IDS, PVR, LDHD, PRDM15, EDNRA, USP44, LRBA, MED13L, SLC17A8, DBH, LAT2, SLC43A2, ADAMTS9, ASF1B, MORC2, STK16, ANGPTL1, RPS10-NUDT3, DDX54, ALKBH1, NRBP2, LRP6, OTOG, SH3PXD2A, ADGRG6, TRIP11, GIGYF2, FAM178B, MINDY4, SRCAP, CEP78, MYCBPAP, ITGB4, C6orf120, MNMIP1, FAM135B, SASH1, NBEAL1, WDR13, CXXC1, SOX6, IRF2BP1, SLC20A1, CDT1, MEP1A, CD5, TTYH1, TAS2R38, COBL, SF3B3, CPEB3, RNF121, MYO10, SEMA4C, ESPN, BFSP1, FSIP2, AVL9, MASP1, TEK, PNLIPRP1, RBBP6, ADGRV1, CELSR3, GOLGA2, RAPGEF4, RARS2, CDH20, HTT, TDRD9, DDX49, TRPV6, TNFRSF25, THBS2, CACNA1A, LRRC37A3, CFAP70, REEP4, STK4, ABCB11, TBX1, TTC13, SYT6, ZNF467, ZNF423, OSBP, PTPRK, TMX2, TTLL10, CC2D1B, ZNRF2, RTTN, UGT2B28, ARHGEF12, MYO1F, FBXW4, SSTR4, PI4KB, ABCB7, CLSTN1, GCN1, EHMT1, CTSC, SYNPO2L, GRM7, MFSD6L, MFRP, VPS13B, THAP6, MOCS1, HSPA12B, MAN1C1, E4F1
Column: 42003_2021_1932_MOESM6_ESM.xlsx-HC_P20-Gene_Symbol
Caption: while defining the microbial and autoantibody immunogenic repertoires in DM and HC. We retrieved ≈**3**  Supplementary Data 3

Genes (316): EPB41, ZSWIM4, DERA, DVL3, PTK7, MTCL3, ECPAS, ADAMTS14, TTC7B, ROS1, PCDH7, CEP85, ADGRA1, COL7A1, ANO8, KCNQ1, SUSD1, MCM3AP, SAMTOR, EPB41L2, DENND4C, LARP4, PALD1, SLC39A10, ZNF300, TIPIN, PNLIPRP3, SPTLC3, SBF1, CERK, RGS9, ARFRP1, HCN2, MCM4, HNRNPU, APC2, TUT4, RPS6KA3, ACE, RYR2, EEF1D, DGAT1, CSK, PCCA, PABPC3, NLRP12, ZC3HC1, SEMA3B, SPATA18, PKD1L3, NCSTN, TDRD9, CTAGE1, TUBGCP5, MYCBP2, APBB2, DDX60, NECTIN1, SLC6A5, ZYG11A, DGKQ, SLC2A8, PLCH1, BTRC, NAALADL1, MMS22L, PREX1, FAT1, SHPRH, SPEG, GLB1L2, PARP9, CDT1, AIFM1, PKHD1, VIT, FNTB, USP19, EIF3A, KRABD3, EGFL6, RPS6KA1, PTPRD, BRAP, HMGCS2, CDAN1, CACNA1I, PDZRN4, NEUROG2, ZNF679, ALDH7A1, NLGN3, STAT3, PKN1, MYO7B, SHROOM4, PIK3CD, ACOX2, TBX2, FAAH2, CHD4, ZFYVE1, NELL1, C7orf33, OCRL, CHD7, EPB41L5, TOPBP1, SMPD3, JMJD7, PDE11A, GART, JMJD7-PLA2G4B, NOP53, MAGEL2, SOX13, SLIT1, CEP43, CELSR3, UAP1L1, JPT1, SARS2, ATXN10, NLRP1, SLC16A3, PTPRR, MAU2, TTLL10, GPR37L1, GRID1, CDKL1, MRPS9, VPS41, FBXW10, STK32B, DUSP8, SRGAP2, FCGBP, SF3B1, FBXO38, MAP2K3, OBSCN, KMT5B, ARF1, DNAJC11, SETDB2, RETREG3, MAP2K6, UBR2, ALK, B4GALNT2, PICK1, CTSB, PEG3, HDAC8, F13A1, MUC17, MBLAC2, DYRK3, ZNF75A, CYB5R1, NOTCH1, EIF4G2, ARRDC1, THBS2, GLB1L3, SMC1B, SPTLC1, GEN1, ABCB6, ST13, GTF3C1, RPUSD2, CEBPZ, LDLR, TOGARAM1, NOTCH2, ITGB4, HCN3, NABP2, UBQLN4, ECE2, CBLB, SLC25A37, AP1AR, ARHGAP32, SRGAP1, ZNF805, SLC67A1, GTPBP3, GGT1, RBL1, STK11, LTBP2, GPR32, GK, TESK1, KRT74, ANK1, LATS2, SCNN1A, HACE1, PRSS23, GTPBP8, DDX42, USP25, RHPN1, SLC7A5, PAQR6, NMNAT3, HNRNPK, ASAP3, AGFG2, PABPC1, CLEC1A, METTL25B, MRS2, ACOT6, PDLIM2, NLRP2, DRC7, MCM2, LRRC71, TMEM260, MCTP2, ARMCX4, TMEM131L, IL1R2, FAM170A, EGFR, CTTNBP2, GNA13, MAGEC3, MED12, TMEM120A, LRP2, CAPN13, HENMT1, DGLUCY, LCMT1, DNAAF9, CDC25B, LRP1B, WDR72, GNL3, NBEA, ITPRIP, SYTL2, KIF21B, BCL9L, C10orf67, TLR10, RRP36, ARSL, SFXN4, CD163, FER1L5, DYNC2H1, AP1M1, NUP210L, DNAH1, GVQW3, TMED8, ROBO3, USH1G, DNAAF8, HSP90AB1, ABHD11, VSIG10, SI, MECR, SREBF1, GUCY2F, ZNF804A, RALGAPA2, CYC1, ARPC1A, NDUFA11, ADAMTS18, KLHL14, KCNH5, ALG1L2, FLT4, ZNF264, KREMEN1, WWC2, PADI4, CLDND2, DCAF8, PTER, PDE3B, PLXNC1, GNS, EP400, PCK2, FYN, ZNF267, ANKIB1, BSN, PRKCG, ECT2, MAST1, CRHBP, KIFC3, MAPKBP1, ITSN2, MYO1F, LMAN2L, SYNJ2, WDR62, CAMTA1, CHURC1-FNTB, SEPTIN7, CPT1B, TOLLIP, PTBP1
Column: 42003_2021_1932_MOESM6_ESM.xlsx-DM_P10-Symbol; 42003_2021_1932_MOESM6_ESM.xlsx-DM_P10-Gene_Symbol
Caption: while defining the microbial and autoantibody immunogenic repertoires in DM and HC. We retrieved ≈**3**  Supplementary Data 3

Genes (771): EPS8, DIP2A, IL1RAPL2, SLC35G1, PHYH, NECTIN1, WDFY3, ZNF211, TRIM77, FZD10, ABCA13, NEB, TEK, ITIH5, HHIPL1, ADRM1, SLC38A8, RNF10, IRF5, RNF17, CSMD3, DROSHA, C8orf82, POLR2B, CLPB, ATP8B1, PDGFC, PFAS, ZNF544, PREX1, TRPM3, P2RX2, ASIC3, PCDH20, MEP1B, MAPK8IP2, ALDH18A1, KIAA0040, BPTF, USB1, ARMC2, GALNT8, ZNF827, LRPPRC, MEOX2, DOCK10, CHTF18, SORCS3, RTN4RL1, GUF1, IGDCC4, MCM8, HOXD9, TESPA1, BPIFB4, NPRL3, LIPC, XIRP1, DDX53, SI, ZGRF1, DNAAF5, PPM1N, MRC1, DNAH6, CELF2, CCDC142, ESPL1, VPS26C, KCNH5, WNK1, MARCHF6, NOL8, TUBGCP6, UCN3, AWAT1, ZFYVE1, CBFA2T2, BTBD3, OARD1, MIOX, TYK2, DUSP2, ASXL2, LOX, COL16A1, BTN1A1, ANLN, LGALS4, ZFYVE27, ARIH2, SLC4A10, NOM1, SLC45A4, ZBTB7C, CHRNB1, FER1L5, ANKLE2, FZD4, IL3RA, CDON, XXYLT1, CAMKK1, NIN, ACVR2B, XRN2, DENND1B, LYST, USP20, MORC2, ZNF483, EGR4, ZSWIM8, IREB2, GRIP1, TOPBP1, FIS1, KLHL30, GRM2, ABR, RAP1GAP, COX10, CCDC88A, VWF, MYO15A, GLP1R, EXD2, IQCE, CAMTA1, FANCM, TPCN2, AOPEP, CNNM1, BSG, ZNF142, NOP9, SCRIB, SRP14, CTSZ, RFWD3, ARMC6, ADCY3, ZNF169, PCDH15, ABCC6, CDC25B, CACNA2D2, RPS6KL1, GNA13, SYNM, SLC4A8, MFN2, TANGO6, ATP1A4, SOX6, QPCTL, MYT1L, GCN1, EFCAB13, CTCF, OSBP2, CCAR2, DYSF, PPIL2, E4F1, PHF21B, CYP4F11, PIK3R5, GABRA6, DNAH1, PCDH18, CYP20A1, HERC1, TRPV1, SHROOM4, MYO18B, MAST4, EMC10, GZF1, TMEM175, PLP1, CLASP1, LRP1B, DISP3, KANK1, ABITRAM, PTPRZ1, ARFGEF2, KIDINS220, DNAH3, BIRC6, SLC22A7, TAPBP, KMT2D, INTS13, DAZAP1, SENP3, DDX20, SEZ6L, EPS15L1, SLC38A9, EFHB, OR1E2, DGKI, TRIM37, RHAG, SDHB, CYP4F3, KAT6B, ITSN1, SAFB, CDHR5, NAXD, TM6SF2, FLNA, SCMH1, MRGPRF, ARHGAP32, GPCPD1, PARD3, ZNF384, RFTN2, KCTD2, LMOD1, ELFN1, MARK3, RP1L1, AKAP12, SYMPK, RANBP9, CLEC11A, UBE2O, POLN, PTK6, ADGRG2, GPR149, DFFB, REXO1, DOCK3, PDE9A, ATM, ALG14, SDCCAG8, AEBP1, CCDC24, WT1, CPAP, SH3RF1, ADAMTS5, DBH, SH2D4B, LRIT2, ADCYAP1R1, OGDH, TNK1, GCG, ASMTL, PTPRD, NAT10, RSL24D1, SH2D2A, OBSCN, SLF2, SPNS3, TUBGCP5, NUMB, SCYL1, NLRP11, CABIN1, PIGK, PNKP, HELZ2, ACE, TSPOAP1, CELSR3, SIVA1, CPNE1, RSPH9, SLIT2, CCDC83, UPF2, ST3GAL5, CENPM, UNC13B, ALKBH4, MRPS9, F7, UBR5, FCHSD2, TTC7B, YRDC, CFAP70, ITPRID2, MYBPC3, FAM20C, NDUFV3, PLOD2, RARS2, BSN, FAM217B, PRLR, PLA2G4F, SRCAP, DCST2, RASAL2, OSBPL2, PRTN3, IARS2, METTL26, ATP2B4, ALKBH6, PARPBP, FAM81B, ARHGDIB, ZYG11B, CLTCL1, PIAS2, DOCK2, CACNA1E, HIPK4, ST3GAL4, TRPM7, NTNG1, PIAS4, METTL17, HECTD1, SUN2, DDR2, WDR70, ITPKB, SPG11, FAT4, IBTK, IFT122, ARHGEF3, SACK1G, PTPRN, GPM6B, TBC1D12, GPRIN2, LAMC3, NABP1, CD109, ZNF217, ADGRB2, CYP3A43, PKHD1, SBF1, PALM2AKAP2, ZNF711, SLC22A8, SLC44A4, ANK1, KRT9, SLC10A5, GRIN2D, FNTA, LMTK2, NCKAP5, SLC6A8, MEGF10, PLPP6, ERBB4, KCTD3, ZNF714, MARK4, COL18A1, AMER1, ARAP3, EDNRA, CFAP57, ALDH2, FAM9C, TIAM1, LGALS9C, SLC10A7, GPR155, FRMPD3, KLHL22, NOTUM, MARF1, AKAP3, MGAM, LIMA1, NUDT21, OVCH1, GIGYF2, PKD1L1, WDR44, ENTPD8, SYBU, ROBO2, IDS, TTC13, ADGRG6, DOCK4, ZFP64, MAPK15, BAZ2B, RRP1B, TNR, ZNF233, ITFG2, UBR4, PLEKHG6, COL14A1, FGFR1, HTR1A, EPS8L2, HMCN1, SH3PXD2A, ABCF2, TLL2, RAP1GDS1, EPS8L3, UNC80, PNISR, MAP4K4, HCN3, ACSS2, ALKBH1, PLEKHJ1, GOLGA6L2, ELAC2, SEPTIN9, ATP2B1, SLITRK1, TSTD2, RAPGEF6, PCNX2, DENND2C, LAT2, KCNJ5, VWA5B1, EXT2, CYP4F12, MESP2, ATG2B, MTOR, VPS13C, EGFLAM, ATP11B, SAFB2, FZD9, VWA3B, TIAL1, PPP1R9A, FHIP2B, HBD, C6orf120, DYNC1H1, USP9X, NCOA5, ABCC12, COLEC12, TNFRSF25, LTBP2, RGL3, SLC4A2, CEP78, H6PD, PDCL, GMPR, SORCS2, CPB2, ALOX15, MYO6, GREB1, ACAD10, DCST1, B4GALNT1, KIF17, ZCCHC14, HASPIN, PLCH2, ADAM33, ZFC3H1, HYCC1, ERMARD, CEMIP2, TNS1, ATP2B3, RBM23, PIGZ, TENM1, MAP7D1, BOD1L1, LSM7, ZNF248, LGALS9, SLC38A7, KRT40, SEC24C, APOLD1, KIAA1958, SLITRK3, ATP9B, PSD2, RPS6, CCNL1, BFSP1, PLXNB3, CBLC, SLC30A3, FAM120A, MPND, ACTR5, ATP1A3, KLHL8, ZNF574, WRAP53, PBX3, NLRC5, ARHGAP45, ZNF532, PSMB1, NOL10, BMAL1, IKZF3, PLXND1, LRP12, NBAS, NPAS2, ABCC1, EWSR1, TSPYL2, ABCA4, MCRS1, ADAMTS14, UNC5C, CPAMD8, MROH7, FBN3, SLC20A1, ANGPTL1, TEX13C, ABI2, SYVN1, FRRS1, NDUFS2, EML3, ATP1A1, NKD1, PCDHA6, GPM6A, HCFC1, ABCB1, DENND4B, THEMIS2, FAM89B, F2RL3, CA12, TRPM5, TAS1R1, RBMXL3, WFIKKN2, CASP1, TFRC, TK2, ROS1, GPAM, PDE6B, ATP2B2, ZNF318, SLC40A1, ESRRA, ADCY10, MAPKAPK2, CD19, SLC17A7, FAM9A, LAMA3, LIMS2, CD200, ZNF546, BCAN, XRCC1, CWC15, TNIK, PEG10, DRD4, PLPP2, IFT140, NABP2, AGTPBP1, ZDHHC5, C7orf25, FPR1, HIPK1, PRORP, PRRT1, ARMC5, LRP1, LAMB1, CCDC39, TTN, RESF1, KLF14, RALGDS, PTPRB, COX20, MUC19, DDX25, ABCA7, C7orf33, JMJD6, TCAF1, CIC, LAMA4, CDK12, HBB, SPAG9, ATG4B, SLC38A5, PKD1L2, PIP4K2B, PACS2, MYOM1, ABCB8, TNK2, PTPMT1, TEP1, SPRYD3, SDK1, MTMR3, CNTNAP1, TMEM120A, COMP, ESRP1, AKAP9, CERKL, DGKZ, LRRC4, MECOM, AGFG2, SREK1, PLCD1, SELENOO, BLM, ARSF, FOXRED2, DEF6, NLRP9, CERT1, KCNQ1, SORCS1, AXL, SAP30BP, FHOD3, SCN10A, NUP155, PLXNB2, LRP2, INSRR, DUS3L, ABCC8, STOX2, MSRA, CUL4A, RIMBP2, PARD3B, ADAMTS7, RGSL1, BRWD1, SLC17A9, RNF169, NUP210L, FBXO17, OLIG1, CHFR, USPL1, COA7, MCM3, NLRP13, IGHMBP2, DLG3, FBH1, RTTN, SLC4A5, PRSS38, HIP1, POLL, CREB3L1, CCHCR1, ATP13A2, MAP3K3, MYBL1, SDHA, MYO3B, HECTD4, ZNF415, GRIP2, MAP4K1, TESMIN, FANCA, MYOCD, ALOX12, USP25, FZD2, RNF128, BET1L, TRIP4, TRIP12, CDT1, UBE3B, SERPINA9, HSF2, LRRC49, PGBD4, USP9Y, DSG2, OR4K15, PSMA2, PHIP, USP33, LRFN1, CKAP5, KPNB1, CACNA1A, HIC2, POU4F3, CAMTA2, ATP9A, IRX6, NAALADL1, LGALS9B, RUFY1, OGT, ERBIN, SCN3A, PTPRG, VPS8, MYCBP2, TSLIG3C, UBXN2A, KRT83, PSAP, NCOA3, PIK3C2A, ADGRD2, MYBBP1A, COL6A5, SPATS2, HNF1A, TTC21B, ARID1B, KIAA0930, HSPBAP1, HSD17B12, RBBP7, NCOA6, TENM2, ANO1, SLC22A2, PHYKPL, CFAP99, NRXN2, KAT6A, SEZ6, WRAP73, ABCB7, ARMC8, SLC9B1, ATXN7L1, NUP214, KCTD1, TLE6, SHROOM1, TAX1BP1, RYR3, KLHL15
Column: 42003_2021_1932_MOESM6_ESM.xlsx-HC_P10-Symbol; 42003_2021_1932_MOESM6_ESM.xlsx-HC_P10-Gene_Symbol
Caption: while defining the microbial and autoantibody immunogenic repertoires in DM and HC. We retrieved ≈**3**  Supplementary Data 3

Paper: PMC7997983 (part 2 of 2)
